Paper: PMC11659147
Source: Rummagene, which extracts columns of genes from supplementary tables. Genes are given as human symbols even where the study used another organism, and not in the table's order.

Column: fmolb-11-1502509.nxml-TABLE_2-DEG
Genes (18): CFB, COL1A1, EZH2, FKBP8, HMGA1, IMPDH1, JUN, MAFG, MCM6, OCA2, PAQR8, PLAU, PPIF, PRC1, PSME4, PTTG1, TLN1, TNFRSF21

Column: fmolb-11-1502509.nxml-TABLE_2-NSCLC_1
Genes (17): CEBPA, CITED2, CSF3R, DAPK2, FLI1, FOS, GIMAP6, GNAI2, HLA-G, HYAL2, JUNB, MAP3K11, MMP14, PINK1, RHOB, TGFBR2, ZYX
